Paper: PMC13788778
Source: Rummagene, which extracts columns of genes from supplementary tables. Genes are given as human symbols even where the study used another organism, and not in the table's order.

Column: mmc1.xlsx-Supplementary_Table_1-Unnamed_3
Genes (32): ACADS OTC TPO PAX8 FGFR3 GJB2 ACADM BTD ADA ATP7B SLC12A3 ALDOB KCNH2 SLC22A5 SLC26A4 AQP2 ALPL GUSB ACTG1 HBB CFTR KCNQ1 DUOX2 CPS1 C9 MTHFR STAT1 GALNS IL2RG F9 HMGCS2 G6PD

Column: mmc1.xlsx-Supplementary_Table_1-Unnamed_4
Genes (31): CPS1 HMGCS2 F9 IL2RG OTC STAT1 G6PD GALNS C9 SLC26A4 CFTR ALPL HBB ACADM DUOX2 SLC22A5 FGFR3 PAX8 ACADS BTD TPO ACTG1 MTHFR ATP7B GUSB KCNQ1 ADA AQP2 GJB2 SLC12A3 KCNH2
